Source: Rummagene, which extracts columns of genes from supplementary tables. Genes are given as human symbols even where the study used another organism, and not in the table's order.

Genes (7): DCTN1 MFN2 PHYH SCN11A SLC25A46 SPTLC1 SPTLC2
Column: v1.xml-Table_2-Genes

Paper: PMC8084205
